Paper: PMC11064260
Gene lists read by software from the paper's tables and supplementary files (Rummagene). Names were converted to human gene symbols, whatever the organism studied; row order is not kept.

Column: jcav15p2900.nxml-Table_3-Unnamed_7
Genes (25): APBA2, APC, BCL6B, BRINP3, C9orf50, CDKN2A, CLIP4, DAPK1, ELMO1, HOXD10, KCNQ5, MYLK, PCDH10, RASSF1, RNF180, RPRM, RUBCNL, RUNX3, SEPTIN9, SFRP2, SOX17, TIMP3, XAF1, ZIC1, ZNF569
